Paper: PMC5350117
Gene lists read by software from the paper's tables and supplementary files (Rummagene). Names were converted to human gene symbols, whatever the organism studied; row order is not kept.

Column: Table_1.XLSX-S1-Supplementary_Table_1_NGS_panels_genes_list
Caption: Click here for additional data file
Genes (78): DSG2 TMPO COL3A1 SLC2A10 TTR SMAD3 LMNA TGFB2 TTN FHL2 ACTN2 MYL3 EYA4 RAF1 TNNC1 JUP LDB3 JPH2 TGFBR2 CTNNA3 NEXN COL5A2 TCAP ABCC9 KLF10 BAG3 TNNI3 ELN PSEN1 MYH11 SGCD DES MYH7 CBS GLA MED12 PLN DSC2 MYLK2 FBN2 RYR2 PSEN2 LAMA4 MYH6 ACTC1 PDLIM3 MYLK TNNT2 SCN5A MYL2 SMAD4 CSRP3 COL5A1 NEBL FHL1 ANKRD1 PRKAG2 VCL MYOZ2 RBM20 PKP2 EMD DTNA LAMP2 PLOD1 CRYAB DSP CAV3 ACTA2 MYBPC3 FKTN TMEM43 TGFBR1 GATAD1 DMD FBN1 TPM1 CASQ2

Column: Table_1.XLSX-S5-Supplementary_Table_5_Default_exonic_splicing_loci_with_15x_sequence_depth_in_1-plex_validation_sequencing_runs
Caption: Click here for additional data file
Genes (23): PKP2 PRKAG2 JPH2 PLOD1 TTN DSC2 TPM1 SCN5A EMD COL5A1 GATAD1 BAG3 FBN2 RYR2 DES SMAD4 ABCC9 LDB3 LMNA DSG2 TMPO TGFBR1 RBM20

Column: Table_1.XLSX-S8-Unnamed_4
Caption: Click here for additional data file
Genes (23): MYH7 PRKAG2 EYA4 SCN5A RYR2 TNNT2 LAMA4 NEBL CBS VCL DSC2 ELN MYH6 FBN1 DSP TTN TGFBR2 MYH11 TGFBR1 MYBPC3 RBM20 LDB3 CASQ2
